Paper: PMC13593649
Gene lists read by software from the paper's tables and supplementary files (Rummagene). Names were converted to human gene symbols, whatever the organism studied; row order is not kept.

Column: 395_2026_1201_MOESM1_ESM.pdf-0-Unnamed_0
Genes (15): NKX2-5, NR2F2, TNNI1, MYL7, PECAM1, HCN4, MYL2, IRX4, TNNI3, THY1, MYH6, TNNT2, TBX18, MYH7, DDR2
